Gene lists read by software from the paper's tables and supplementary files (Rummagene). Names were converted to human gene symbols, whatever the organism studied; row order is not kept.

Genes (1858): PSMA1, PSMB2, LIN52, ABCC8, CACNA2D4, NOG, NME1, PREX1, MLST8, NCK2, EPS15, ETV4, ANAPC11, PSENEN, RAD9A, SRY, CIAO3, HEPH, RPL28, AKR1B1, BRAF, CARTPT, NUP214, GJA1, FERMT2, RAP1GAP, CX3CL1, H1-4, PKDCC, RIGI, DNA2, LAMA3, UGT2B7, COL11A1, UNG, SRCIN1, SERINC1, SRRD, ACP1, NRIP1, CPS1, PDLIM5, RFX4, TAF4B, LCMT1, TAS2R3, MPP3, TNF, GIGYF2, DRD3, GK2, EIF2AK3, CRHBP, TRIM15, ESCO2, SRSF10, SLC26A8, TIMM23, ATP7B, ETF1, KDF1, MTF2, E2F2, ACVR2B, TFPI2, DNM2, PSMA7, SP3, ILK, MSH6, DYNC2LI1, LIPE, MALL, COPZ1, LIMA1, PRG2, PLCZ1, FBXO17, ATP6V1F, PRKD1, RPS27A, AGER, MLH1, GGTLC1, CCDC88C, SFPQ, PDK1, ARL4C, ATP6V1E2, VIP, RPL39, TRDN, HCK, HSPD1, RPL13, STOML2, GRIN1, ELF4, PPDPFL, GABRA6, PLA2G4D, NMUR1, IL1B, ALS2, ACSL4, COCH, ARHGEF1, NKX6-1, BRD9, IL33, TSPO, SLC39A1, HLA-DPA1, HDAC4, PTCD2, BPTF, CITED1, NRP2, HNRNPU, GCLC, FMN1, DAB2, NEURL1, GAL3ST1, NPY5R, TCTN3, EEF1E1, PLA2G2D, ATP6V0E1, DUSP7, RUVBL2, PACS1, RPL10L, PHF2, ENG, TGFB2, SPTAN1, HYAL4, BBS4, KRT17, TP63, CAMK1, CA2, RAE1, MRPS30, NGFR, SRF, CHMP1A, TMEM37, RNF144A, UBA7, HPN, YY1, PRKACA, PSMD7, ADAMTS1, ARHGEF5, ITGA5, SLC30A1, MAFG, RAB27A, TNFSF11, TPK1, ALOX5, BTBD17, MAPK7, GPRC6A, NEDD4L, EPS15L1, EPO, PENK, IFRD1, FAM110C, FLRT2, DPY19L3, MALT1, GABRE, AP1B1, CCL5, LIMS1, PDE4D, PIK3CG, TOR1A, PDCD6, TBC1D30, GJD2, HDAC9, TBX6, MMP16, F5, PLA2G2C, LGALS9, TAF2, SUFU, DPY30, TXLNB, H3C11, RBM4B, LNPEP, SP1, TRIP11, PRPF39, OR4C11, ASAP2, IL36R, SERINC3, ACVRL1, SRRM4, IL10, ADRB3, SLA2, MYH9, FADD, MTMR4, CAV3, APOA4, NACC2, CSNK1G2, GSTO1, DYNC1H1, RPRD2, IFNA4, PDZD7, DLST, GSTO2, CSNK1A1L, YAP1, SLC9A6, H3C12, SRGAP2, GABRR3, PSMD13, ACTN1, PPARD, GCK, RHOB, CER1, POLR2E, CAP2, WDTC1, ERN1, ACTB, H4C13, IMPDH2, OXSR1, HDGFL3, CPT2, BLOC1S6, ITLN1, HOXA9, MAPK11, FARSB, TGFB3, DISP1, HSD17B4, POLE2, SPEG, ELMO3, GSK3B, SNX18, BMP6, CCNA2, BRDT, ERO1A, WDR77, SMYD2, COL10A1, PIK3C3, RPL10A, CHI3L1, H4C5, MAP3K5, XPA, CYP11B1, TRPM1, SMAD5, PSPH, SLC6A1, WNT11, IFNA1, ACACB, TAF9, MCEE, LMNA, CASP8, CENPO, MTCL2, TSC2, SLC3A2, GPER1, SLC39A13, FBXO30, IL33R, THOC1, TBCE, RBM22, CADPS2, NEIL1, IFT27, GRK6, FOXC2, P4HA1, ARSH, HMOX1, NPRL2, MAGOHB, BIRC2, BMP2, DDX54, INPP1, STRADB, AVP, POPDC1, LALBA, PAK3, JUND, APBB1, APOBEC1, YWHAQ, PIK3R2, ZIC1, RAP2B, RBM38, FBXL12, MAP2K6, HLA-A, RPL26, S1PR2, EIF2S1, RIC8A, KMO, ABCF3, NME8, POU1F1, STK11, ITM2A, RAPGEF3, ANO6, TP73, TNPO1, GNAQ, SRGAP1, SMYD3, ASCL2, DIABLO, MMRN2, SERP1, SPOCK1, WNT1, SLFNL1, TGFBR2, ABCG8, GNAT2, ASNS, STIM1, PPIB, ING5, LMF1, PLA2G4A, REG3G, RAB13, CDC42EP3, GNB3, HMGA2, CYP26B1, NRARP, APOBEC3G, FGA, ATP4A, USP44, GNAI2, CTC1, DUS2, SLC18A2, RIPK1, VAPA, ZC3HAV1, BCAP29, CEBPG, JAG1, GNAL, CD70, SLC35B3, CFI, XDH, TIMM10, PSMC4, RPL37, ATP1A4, EMX2, AKR1C1, PSME2, STXBP6, DPF3, PSMC2, PLXNA2, LYN, HAUS3, DUSP2, CCN1, PRLR, GPC3, APOA2, PLAU, PDCD10, FOXA1, RPGR, STX4, RARG, ACOT7, ARL6, IL7R, PAX2, PHYKPL, ECEL1, ID2, NDUFA2, PDGFRB, DDX21, ASXL1, CHAC1, MCU, PIN1, DCC, PEX16, SHC1, CNIH2, BUB1, LIAS, DUSP15, SMAD1, OR4M2, MATN1, TLR7, SORBS3, BUB1B, OSMR, CTRC, SPACA7, PLA2G12A, LZTR1, ENPP4, GLI1, HGD, GATAD2B, TULP3, INSL3, KAT2A, MYBPC1, TAB1, RUBCN, COLGALT1, CALCA, CYP11B2, AQP1, VPS37B, TRAF6, SIAH2, OR2C1, CSNK1D, DPM3, SFRP2, PRKAG2, FOXA2, OSTN, DLL4, TBX19, PFN1, COX7C, METAP1D, NLGN2, COXFA4, HTT, FTO, IL1RAPL1, TBC1D21, PTGER4, MACROD2, STMN3, SMCHD1, ARHGAP44, HAO2, SEC16B, PIGL, KCNJ1, RNASE2, DNAH2, FBN1, TYRO3, KLF4, SLC22A12, FGFR3, OR2D2, KCNAB1, PRKACG, CD40, EDNRB, ZBP1, NPTN, NOTCH2, MCCC2, SYCE1, GLRA2, CCN2, BCAN, ASCL1, RPL5, ETFDH, UBASH3B, ZFYVE1, CDK1, TNRC6B, HERPUD1, EHF, ZFPM2, ADHFE1, SIPA1L1, RPSA, YIPF5, SPINK2, ASPA, FAP, SLC2A14, TNFSF14, VCAM1, IFNGR1, EIF4A1, MTX2, PDGFC, SLC25A12, SYT12, EIF2B2, PLA2G2F, PRKCI, LIG1, STMN1, POLD2, NUP153, B2M, RASA1, SCN10A, RGN, SETX, CLASP1, MSI2, SNAP47, AIM2, FASN, DUOX2, TNFAIP3, ANK3, POLR2H, PBX1, FARS2, EPDR1, ACTR3C, RPLP0, DCTN1, INO80C, SART1, PTGR2, ITPKA, NTF3, STK10, SFRP1, GABRB1, CHRNA4, RAB14, THBD, ANXA3, OPN3, ATF2, MATN2, PATZ1, APEX1, XRCC3, TAF6, KRTAP9-3, KRAS, LHX8, SLC25A19, ITGB1BP1, LPCAT4, PARP16, PREX2, TH, IRAK3, H2AX, ETV2, KIF27, CD14, SPAG9, KISS1, HOXB3, PFKFB1, WASHC1, NAPA, MBOAT4, GHRHR, SAP130, BCL6, MUCL3, CIB2, GABRR2, SUMO2, PLIN2, PRXL2B, GALNT18, ENPP6, CREB3L2, RGS8, BMPER, GNAI1, NUP160, CGGBP1, GNAI3, CHD2, GBP5, RHOA, IQGAP1, UBE2S, SAMTOR, GNG4, MAD2L2, INPP4A, STX19, UBA52, SOCS2, KIF3B, UBAP1, CARD10, PIK3C2A, SCGB2A1, SLC12A6, INO80, CREB1, ULK2, PRKAA1, MYB, GIP, CNST, CYBA, NOTCH1, PRKCG, PRKAR2A, BCL2, PROS1, H2AC6, YES1, PPP2R5C, MKS1, DAB2IP, SMG6, TFB1M, TIPE3, CEBPA, CRKL, FAT1, GPR149, MICAL1, SULF2, CANX, NAT10, STAB2, GRXCR1, MRPS31, GOT1, ITGA2, AXL, DNMT1, P2RY12, DNER, HIPK2, GAS2L1, AURKB, ROBO2, ACOX1, DSCAM, SLC30A8, MAPK12, AGL, TIMP2, SLU7, SYNPR, SLC17A9, RCC2, NECTIN2, ZNRF3, NCOA6, ANAPC4, MED14, SASH1, NPY, TRPV4, SERPINA1, H4C3, PINK1, CD44, PAX6, UBB, PIK3R4, HSPA8, EDN1, SYTL2, EDNRA, ZCCHC18, HIBADH, SUPT4H1, ATXN7, RPL29, SLC45A2, DRD2, GPR143, PPP2R1B, CYP2C9, NLGN1, LRP4, TGFBR1, ERC1, CELSR2, CEACAM1, CRLF2, TRIM32, SOX11, TAF4, RANGAP1, PPARGC1B, PKD1L3, SLC25A1, DEFB104B, SNAI1, MYH13, RET, LTA, PLN, BACH1, SYT15, HLA-B, BMPR1B, POMC, SLC5A5, ATP5F1B, CSGALNACT2, AVEN, EXOC1, GYS2, OR1F1, COPS8, CASP1, DYNLL1, VEGFA, NENF, ARFGEF1, CRHR2, MET, TERT, ROCK1, PACSIN2, PSMD4, TOPORS, C7, TARDBP, TOP2B, TOR1B, DCPS, FIG4, IFNW1, SLC6A15, STXBP5, RIPK2, POLG2, H1-7, HEXIM1, E2F1, SREBF2, PDGFD, WIF1, KCNQ1, PLA2G2E, HTR2B, GDF6, RAB11FIP1, NABP1, NSF, ANOS1, DDX51, PADI3, SACK1D, CDKN2D, TUBGCP3, SIX3, CDS2, HSP90B1, INPPL1, ANGPT4, PDE6B, PLCG2, RPS3, GNGT2, SNW1, IFT54, GNG10, ZP3, DNAH11, FZD10, NUP210, EIF3C, NSUN4, ALG10B, STX1A, IRF7, MAP2K4, PSMA2, FGF16, SDC1, IREB2, KRT19, CD55, NF1, NOD1, TOMM5, VAMP3, CASQ1, CPEB3, SIRPG, CCAR2, EFEMP1, UROD, AHSG, TEK, AMOT, RPA1, RNF139, NOX1, NDUFB7, RAPGEF2, BECN1, DDX56, VPS28, MTOR, PRMT5, MTSS1, MTPN, PLA2G4C, CNEP1R1, F2RL3, HPCA, FKRP, OS9, PRMT1, PRKRA, ENOPH1, NUP85, PSMB3, EPHB3, IL12B, LCT, POSTN, SEMA5B, SNCA, ZNF280C, SH3BP4, PTEN, GNE, ADAM17, LAMC2, TBC1D4, PCSK9, TNFRSF8, ADCYAP1R1, EXOC8, IMPG2, PPP6R3, SHH, NLRC4, SMAD2, NUP133, PIAS1, GALNT16, CNTFR, NFATC2, IL4, PTGDS, SPTLC1, LRRTM4, EIF5AL1, ITGB1, TRDMT1, PKD2, SYT1, OSR1, DMAC2L, CPAP, RPS6KA5, KRT8, IL10RB, CXCR4, SLC38A2, ATP1B1, NOC3L, ASH1L, IL11, PLEKHG2, FDX2, PRDM1, PSMD12, EPB41L3, CR1, SUMO1, LMO7, CATSPERG, PCID2, SLC26A2, TRPC6, ETS2, HS6ST1, SCARF1, PAICS, ADAMTS2, NDST2, SOX17, ABI2, RASGRF1, GNPNAT1, PTK2, PAWR, ABCG5, OR5T3, HELB, PCYT1A, VIM, CC2D2A, SUN2, DHX35, RFC5, MYH6, MOB4, SERPINA2, DDX4, TBC1D20, TP53, PLCE1, STIM2, PSMD5, FER, FAM171A2, H3C7, PAFAH1B1, AKIRIN2, COL19A1, KCNE2, LEF1, FGF3, EGFR, ARRB1, FIGLA, FLT4, ALDH1L2, PPP3CA, ZNF703, ANAPC5, KIF4A, UCP1, SPPL2B, PRDX3, IFNA8, ZDHHC22, OTUD7B, ZMPSTE24, CPEB1, COL3A1, NEIL2, DLAT, ADNP, PRKN, UPB1, HLA-DRB3, NTMT1, KLK4, FOXC1, TERF1, CNOT8, LAMP1, LRRC8A, VTN, HOXD13, YBX3, DICER1, GHR, BAD, PROX1, KAT6A, NFKBIE, HIPK3, CCL21, TOP2A, CHRNA10, ZNF277, PADI2, ZIC3, PIK3CD, UGT1A4, RBM14, UBE4B, RRAS, KLHL1, BRCC3, DUSP16, RASAL1, ADM, PCGF2, AGMO, WDR5, OR56A4, ANXA5, NAV2, EPHA1, CDK5, IFNA14, ABCB11, ACE2, RAB6A, CYP2U1, PCDHB15, PATL1, EIF4EBP1, IHH, CDC6, IKBKE, GZMB, NLRP3, WNT7B, FOS, NHERF1, PRSS1, DUSP9, MYBBP1A, MAPRE1, POLR2I, SOD1, MRPL58, APC, IL1A, MRPL55, HRAS, PPARA, EHHADH, PFN2, SLC25A14, HTR2A, PIP5K1C, SCN4B, GRID1, VAMP2, MGAT4B, NR5A2, SMARCA2, ATP6V0A4, COL5A2, RAPGEF1, STAT5B, ATP1A1, SLC2A10, MPIG6B, RAC1, SKI, RAD51B, FIS1, CACNA1B, GLRB, ALG2, PDF, AP4E1, ATG13, QSOX1, EID2, ZEB1, EIF4A3, TP53INP1, UGT1A9, KDR, SYN1, UGT8, PDE2A, MCL1, CD40LG, KNTC1, IL12A, RPS17, BMPR2, COL5A1, BMP10, LRRK2, MAP2K7, SLC5A3, CBY1, CYP39A1, YBX1, C1QC, TNFRSF1B, BATF, UIMC1, SLC9A9, CYBB, RPS3A, USPL1, PLCB1, ANAPC2, TRMT5, OGT, SFN, CERS1, EGFL7, LIN28A, NAT1, XCL1, C9orf72, MAP3K10, ZNF540, LAMB2, TGFB1, KRTAP6-3, SPATA7, LINGO1, MEN1, ATG16L2, BRCA2, OMG, KCNJ8, BCAS3, SLC16A1, HLA-DQB1, GSTP1, PRKAB2, GPD1L, SIRT1, THRA, LHCGR, KIF25, NFAM1, MSX2, CLN8, ARHGAP35, TREM1, IL7, OAS3, ALDH5A1, H2BC11, RPL10, PCLO, CLTC, CENPN, STAU1, NCOA4, CASP2, UQCR10, ATM, PSMA6, BBS2, COL27A1, CYBRD1, CNOT9, SERPINF2, HOXA7, DIAPH2, HOMER1, ITGB2, CADM1, SULT1A1, RARB, SYNJ2BP, ATP6V1C1, PLD1, RNASEH2B, MECOM, EGF, NEU3, STAT3, ADGRL1, CDK7, SYP, RASSF2, SH3GLB1, SLC13A5, SUDS3, NKD2, SOD3, HLA-DRB1, HSPA6, KCNN2, PRKAR2B, ICAM1, MCHR2, LAG3, RIF1, RNF24, NDUFV2, FGF18, KCNH7, NECTIN4, FMO4, KCNMB4, DLL1, KRT14, ME1, KIF13B, FCHO2, WIPF1, CSNK2A1, CSF1, INTS12, SUCLG1, SOCS5, EZH2, POLR2L, RPN1, COLEC11, RPN2, TSSK2, MYOCD, ANXA13, HTRA2, HMG20A, HYAL1, RUNDC3A, CLSPN, SLC4A5, PSMA4, PTPN22, IL4R, GPI, MYOG, ATP5PF, NUDT16L1, GPX1, NPY2R, FGFR1, MAP1B, KCNH1, C5, FNBP1L, CYB5R1, NME2, FCGR1A, RC3H1, ST3GAL2, WFS1, ADNP2, DNAAF11, TRPT1, SNRPE, SYNRG, SLC7A11, ATP6V0A1, ACER1, MOS, PPP3CB, ADAR, SLC13A3, GDF5, OTUD1, RP2, DEFB119, DKK1, RP1L1, TNNT2, MYO3B, SLC38A3, PIPOX, ASL, WIPF3, TMEM201, DDX28, ERRFI1, ERLEC1, AWAT2, PLEKHG4B, MED12, TTC8, PHOX2B, DDIT4, TSGA10, SLCO2A1, SC5D, TLR9, NT5C1A, COX10, BMP7, PTN, RPL9, CUL5, CALM1, VSIR, KDM1A, ABCD1, OCRL, KPNA6, CBX8, CALU, ERBB3, MTHFR, WNT10B, CCND1, TOP3A, VPS45, NDUFB6, OR6N1, FGF20, SEMG1, GAPDH, IL2RB, HAUS5, APOA1, SF3B6, MITF, MAP3K7, ADCY6, NDUFA8, SERPING1, COL1A1, PREB, USP36, STX3, FOXN4, EPRS1, GBX2, MCOLN1, AARSD1, METRNL, STRAP, HTRA1, PSMC5, SIGMAR1, MYL12B, TMEM100, TAF7, TCTN1, NME7, COX8C, TGOLN2, LZTS2, SUPT3H, SLC8A1, PANK3, PLCD3, ZW10, SDHC, SPINK13, FBXO25, CD38, APCS, PKP2, HORMAD1, CREB3, ALPK1, HES3, GPLD1, NEFH, OR4E1, SSTR1, NKX2-5, CAMK2D, ATP8A2, YWHAH, CD4, GLI3, MRPS18B, CLTRN, RPS9, KLHL20, GATA3, TCP1, P2RY1, CLCN4, ACTR2, SMAD4, GPR37L1, GRK2, PSMB6, MAPKAPK2, PDE4B, INSIG1, SEMA4F, PCF11, FARP2, ABR, NET1, IFI16, NAIF1, PRKDC, DENND2A, DGKI, GTF2H4, M6PR, CDK2, HMGCR, CCNB1, MZB1, TNFRSF11A, SYTL5, FRS2, FOXP3, VDAC1, ZPR1, ARHGDIA, URI1, PHF21A, CYP11A1, PSMD9, NAB2, RUFY3, STK17A, RORA, BCAM, BIRC6, KRT18, TEX11, RPA3, FUOM, ATF3, MAPK9, PDE6G, MDGA1, RPS6, IL18, H3C2, UTS2, FES, FANCF, KCNB2, RAG1, CTR9, CDKN2A, TEKT3, VIPR1, KCNJ2, ABCC6, HLA-DMA, PKD1, F2R, CDH13, DKK3, NCK1, HES1, ATP6V1H, CAV1, CCK, PSMD10, ITGA6, PRKCD, CCKAR, NCAPH, SIRT2, ATP5F1E, EEF2, OGN, CCDC22, PALS1, SGPL1, GATA2, TGFBRAP1, NOX4, TMEM123, SNRNP200, NFATC4, EXOC3L1, CD163, RXRA, RBBP4, LHX2, MAP4K3, CAPG, TFAP2A, HDAC3, HCRTR1, SNX3, PMAIP1, PIK3R1, OXT, AZGP1, RYR3, SIRT4, CCNE1, ROCK2, MTM1, CKS1B, KLF2, PDE1B, SLX1B, GSDMD, HADHB, USP24, VIL1, PGM5, RBIS, GAS1, FFAR1, HEXB, APOO, LUC7L, ADSS1, FCER1G, HFE, EPC1, ENAH, RAP1B, ASB6, TRPC1, ATP2B4, ACHE, CNN2, RAB3IP, PRELID3A, DMAP1, ANK2, HDAC10, C2CD5, APOA5, SNX21, GSK3A, PTPRC, CARS1, ITGB3, KCNIP2, GP9, OAS2, MRPS21, NUDT7, NOS3, CAMSAP2, PTAFR, COL14A1, TXN, LIG3, HNRNPM, HIPK1, RSAD2, NEU1, EP300, SARDH, MAP4K2, SERPINB10, CLU, SHC2, KIR2DL3, HLA-F, CD9, ISL1, SPTBN2, GC, MT3, MMP2, SLC46A2, KMT2C, SF3B1, ST8SIA5, PICK1, ATF4, MRE11, RPL37A, SETD4, DPPA4, SESTD1, LDB1, TADA2A, BMP4, FBXO31, NKX2-2, SLC20A2, PRKCA, VWF, AGT, REC8, TFRC, INPP5D, WDR43, POLR3H, HLA-DRA, CATSPER4, INTS10, IL24, MIEF2, OR5K2, WLS, CLDN1, FKBP1A, FLOT2, OLFM3, SLC9A1, PDPK1, SRC, FAS, EPHA2, F3, MYL11, OR5T1, CXCL9, C1QL2, GPC6, GABBR1, ANKZF1, TNFSF18, TC2N, KITLG, PTDSS2, NR1H3, RNF207, CHRM4, SYVN1, GM2A, CENPI, ACVR1C, BUB3, SLC10A4, IRAK1, AZU1, MCAM, PRKCE, EXOSC9, OR10A7, KAT5, PTTG2, DUSP8, RPL34, ANKIB1, STUB1, OSM, TBX3, ADCY2, AP2A1, NGLY1, DNASE1L2, HUS1B, CDKL5, AP5Z1, SHMT1, MAD2L1, AP1S3, SETD2, MLIP, DBNL, IGF1, RUVBL1, PDE3A, RUNX2, FOXD1, GNAS, ATP6V1G3, ITGAV, TNFSF4, IFNA7, SMO, IFT74, SLC36A3, RPL8, VANGL2, CYC1, IL2, RAB9B, HSP90AB1, CFTR, NDUFS3, SEMA4G, HES5, ARID3A, FEZ1, KCNE4, MAP2K2, IDUA, MAP3K8, TBXT, MT2A, KCNN4, TNR, CEP20, IL1RN, SENP2, SLC7A8, H3C10, NKX2-1, GLB1, A2M, MYO9B, CTPS1, TRPV3, FOXO1, NFATC1, PDILT, CTNNB1, ACAN, DLX6, LOC102724197, CLIC4, PML, FOLR1, SLC38A1, P3H2, MC1R, MOV10L1, WDR45, GDF11, POFUT2, CDC25C, PFKFB2, MYH2, JCHAIN, SMTNL1, MSN, CHST11, PRKCB, VAV2, IL6, TBL2, SEC24D, AKR7L, AGBL1, SYT3, GREM1, CHRND, IFNL2, LTBP4, EEF1G, SCN8A, RAB3A, DPYS, FGFR2, PTGES, CD36, STK38, SLC8A2, IL17RD, USP28, DRD1, HYAL2, DNMT3A, ATP5F1A, CFB, MAPK3, NTRK2, SHANK1, GOLPH3, FSTL3, PDGFB, KIT, HEY2, YWHAE, RAB7A, GSX1, NCOA1, THBS1, PPP2R1A, SNAPIN, WNT2B, PSMB8, KCNG2, PFKFB4, SLC11A2, MEIOB, POU4F2, CDH12, ARX, ITGB8, SELE, RUNDC1, SPIDR, PSAPL1, PRKAR1B, STC1, CDC123, NR4A2, CCDC13, RPL22L1, CMA1, TNKS, GTF2B, GFAP, C5AR2, ZFPM1, IDH2, ITGA1, MRPS5, ZNF281, GBF1, ERCC4, IFNG, SUSD4, DMC1, CALM2, TNFRSF10A, GOLGA2, PPARGC1A, HAS1, AMBRA1, C15orf62, WNT3A, PRM1, AKT1, FOXM1, SFRP4, FUT9, CA5B, MED24, CD5, MAPK10, PLPP5, NMT1, NPSR1, TNP2, EDN3, VAMP7, COL8A2, AP4M1, GJA5, IL2RA, TNFRSF14, NRXN2, KLHL3, DGAT2, CPTP, TTN, HIGD2A, TRPM8, ITGAD, IFNA10, CEND1, BTLA, MTMR3, TNFSF13, DCN, SUN1, CRH, FZD6, ZNF385A, NT5C3A, AP1G1, AXIN1, CGA, PPM1G, WDR72, KLHL31, ASS1, SRI, STS, OR51E2, TACSTD2, AGAP6, LRP6, APOH, POLR3K, JAGN1, CHFR, NAMPT, HOXA5, KIF2B, CASC3, MAPK8IP1, B4GALT4, WNK4
Column: pone.0200003.s006.txt--Unnamed_68

Genes (1840): SORT1, HAUS3, APOH, MYL2, RAB27A, NDC1, RORB, CSRP1, CD59, PRDM5, PIP4K2A, ODF2, ADCY3, FKBP1B, LIPC, ODAD3, SLC22A6, HOXA7, SETD2, RALB, UPF3B, KDM6A, CHMP4A, ELP2, TGFBR3, IL10, P2RY12, PLA2G4F, CXCL12, HDAC1, TLCD3B, UBE2D4, C2CD4B, GLG1, NECTIN1, CHMP2A, DNM1L, AHR, TBL3, PPP2R5A, PADI2, FBP2, PINK1, KCNJ4, ULK1, SVBP, MMP13, CCR6, FZR1, FGF9, MYO9B, NKX2-1, CAMK4, PRKD2, NDRG2, SPAST, CLCF1, PLCD1, DSTN, SIGLEC15, SERPINF1, ALMS1, HDAC6, MAPK3, BLM, ENPP7, SLC25A6, MYH4, EIF4E2, TRIL, NEK6, SIVA1, SLC6A4, CSGALNACT1, SSBP2, SUCLG1, AVIL, CD200R1L, GAL3ST1, MKNK2, FURIN, KDM5B, DNAJC3, MUCL1, TPGS1, SEMA3A, TUBGCP5, CRHR2, IRAK2, ADD2, NDUFB7, ZAP70, HCK, TSPO, PRKAR1A, LMO2, FOXJ1, FLT3LG, PILRB, CASP3, PPP1R14A, AGPAT2, ARHGEF4, SOX9, PLRG1, HMGCS2, PTHLH, XRCC3, SOX17, TXNDC5, CACNB1, ADRB3, POLR2E, SLC26A6, SLC23A1, TBX5, POU3F1, CCKAR, TEX12, SPAG6, SLC22A9, WIPI1, ELP4, PSMD5, GCLM, ADCY9, CIB1, RUBCN, KMT2E, EPG5, CAPN10, ASB7, NUP153, APAF1, OPHN1, FGD2, UGT3A1, RGS16, ATP1B1, PDCD6IP, HNRNPU, ZNF335, OSBPL1A, ASAP2, RPL30, RPL12, HDHD5, HIF1A, PLAT, OTOA, PPT1, FNIP2, FCER1A, OPRK1, TRPC1, NHEJ1, LY9, MYH8, THOC7, PTPN2, IFNG, PHACTR4, KIF4B, TRAF1, CYP3A4, CEP162, GLB1, GUSB, PFN2, PKD1L3, LMOD1, SCN4B, MLXIPL, CROCC, PEX1, RPS6KB1, ROCK2, ARL6, TPR, ARPC4, CHUK, PPP1R16B, TAX1BP1, USP20, SLC5A6, MRPS7, SLC30A9, NKX6-1, CAMK2A, PDGFRA, IQGAP2, CAPNS1, GNB4, MTFMT, COL4A5, CENPU, MEI1, XBP1, NRP1, KIF1C, PARVA, ETNK2, MAPKAP1, SHANK2, HPD, ZNF679, SPOUT1, EDN2, CARD11, DLGAP5, OAS1, ABRAXAS2, CD300LG, POLR2K, IRF2, ALOX5, PRKCI, AKT1, ZNF354A, CLEC4D, CLVS2, SLC44A4, FZD8, SMURF1, EIF3D, EPHA2, POLR3H, IGBP1, GBP4, NCOA2, JUN, INTS12, NR5A2, GFM2, RAE1, CGAS, EDNRB, CSNK1A1, LRFN2, PPP1R13L, GSTP1, NECAP1, SNX18, DHCR7, GOT1, SIX3, PDE3A, YWHAB, CCR5, ADAMTS8, IFNGR2, BTBD6, ANXA1, NDUFS7, PEX26, TEX101, CHRM3, HOXD3, ITPKA, GNRH1, KCNK2, PAM, KLF10, ZMYND15, SCN5A, MTA2, CTSA, HCAR1, AP1M2, SYT17, HIPK2, PREX1, CNOT6, RXRA, TRIP12, RPS4X, MNAT1, NUP88, MADD, UQCRB, PRKCE, CNGA2, NAA10, BMI1, SNRPF, TFDP1, SDC4, EZR, LAMP5, KIF4A, SIK1, TRAF6, FYN, ACADS, MED31, POLR1C, MEPE, CBFB, MESP1, SOD1, MMUT, EFNA3, PSMB4, CLN6, NTSR1, CAT, FER, UGT1A7, ZNF385A, ADAMTS1, SHTN1, HYAL2, YWHAE, KCNB1, SERPINE2, NUCB1, PIGK, ANXA6, IL6, MPL, FGF19, CASP1, ARHGAP20, KCTD13, VAMP7, FAAH, OR52W1, MEOX1, CREM, EDEM2, PRKCA, NFKBIA, PHB1, ADH1C, GABRB2, CRISP1, FUT6, TRIP11, RAD51D, TGFB3, SCX, EIF3E, BIRC3, SMN2, PSRC1, RPS4Y2, CATSPER1, NUMBL, C9, ANAPC7, SUPT3H, NHERF1, POU4F1, SRF, FOXRED2, POR, LGR4, EXOSC5, CCN2, TAF9, PLA2G3, IDO1, LIPI, CCL4, HSP90AB1, PPIF, UBB, SLC5A12, TESK2, WNT10B, ACOD1, ATP1B2, PLEKHF1, CLK2, EPOR, UGT8, CDC25B, AIMP1, AQP7, CLASP2, FGB, HSPH1, IGFBP3, ACTN2, ZFHX3, LRPAP1, ING4, MTF2, CCR7, SYN1, ERCC2, KRT83, CCDC137, BASP1, PRKCZ, DEAF1, OS9, BYSL, BRD7, GDF1, CTNNA2, ATP2A2, CER1, AMOTL1, EIF1AX, RPL31, SLC11A1, PTBP2, PSMA1, TACR3, SNX12, LINGO3, LRP1, MICAL3, HTR2A, NR1D1, HCN3, ATP2B3, GRM5, VIPAS39, SLC6A17, NDUFC2-KCTD14, SPHK1, ALKBH3, MRAP, DCXR, FES, HNRNPAB, IL37, TSSK1B, OSBPL5, ASF1A, SLC3A2, TMX3, TXNL1, CHMP6, NR2F6, NETO1, UBE2L3, KIF25, PSMD6, OR4S2, CDHR1, ASPH, EZH1, STN1, FRZB, E2F1, JSRP1, FGF12, DEFB121, STK39, PRRX1, TAF8, ATP6V1C1, HINT1, ANXA2, NOL3, MID1, GABARAPL1, EGFLAM, CLSTN3, APOE, BMP7, FRAS1, OGT, H4C16, IL4, JHY, F2RL1, WNT2B, B3GNT3, EPAS1, JADE2, GHRL, RPS6, NSD1, ATP5PO, CTSB, CCL2, GNG10, GSK3B, MAFA, WT1, SKI, CCL5, MYF6, MSX1, SFSWAP, DEFA1B, RAB7A, RNF185, CPNE9, RAPGEF2, MASP1, RBL2, TAF1B, STIM1, FOXP2, TACR1, SIRT1, PSME4, GBF1, OR4K1, IL20RB, CCNG2, LAMA2, FMN1, KIRREL3, GUCY2C, ERCC6L2, LEP, FANCG, TYMS, NME9, RHOH, KCNAB1, RECQL4, UCN, DDIT4, COL11A1, CXCL11, SLC7A3, EEF1A1, ALOX15B, CACNA2D3, UGT1A6, PIK3CG, MAP2K6, RPS24, INS, TRPV6, CSF3R, VAMP5, RBX1, TPK1, CDH22, ALDH5A1, TRMT13, RPL41, ACVR1, TRAPPC9, MED12, AVP, CACNB4, CHRND, TAF4, SLC5A5, PDE2A, SUPT5H, TGFB1, PTPRC, CAV3, RNF168, ITGA2, KNG1, SNX32, H2BC1, FBN2, RAPGEF1, ABR, TIPIN, CCND1, RNF207, PLCG1, ITGAV, FLRT3, RNF180, CTNND2, SYCE1, GATAD2A, DLEU7, ATRX, DAPK3, UGT1A1, SRD5A3, ATP6V1E2, SMARCA2, ATP6V0C, CYCS, ASPA, NUDT12, COL8A2, TUBGCP2, PSMA8, PSTPIP1, KRAS, LGALS3, COLEC10, IGF1, ITPK1, PIK3R1, NRBF2, GSTT1, STC1, FOLR2, JAK2, PUM1, ARPP19, WFDC1, ACVR2B, PPP1R13B, GUCY1A1, CYP11B2, CA1, UGT2B10, ITGB3, SMAD7, ACTN4, PKD2, GREM1, ING5, FHL1, WNT3A, IFNA10, MAPK8, CISH, OR7G3, WIPF1, SLC9A7, PAX4, PTPN11, PEBP1, NDUFA9, MITF, EDN1, SLC4A7, SIRT6, SLC43A1, CACNA1H, SASH1, IKBKG, SLC46A1, SPINT1, PTPRZ1, PI4KB, BMAL1, ARAP1, NEDD4L, SIRT2, HDAC2, HERPUD1, TET2, NAGLU, GLUL, PTK2, PAX2, CUL5, XIAP, XRCC1, DNMT3A, PYCR3, P3H2, TOMM22, CFAP20, GHR, ERCC8, RACK1, SDHD, OGDH, RACGAP1, NINJ2, RPL5, HLA-A, CDH9, SERPINA7, ZBTB16, TRIM37, CASP8, ITPKB, VAMP3, CNR2, MAP4, DVL3, ELMO1, UBE2D1, CCNA2, TNXB, LLGL1, MTNR1B, H4C15, CCL3L3, ITGB7, POLR2J, RAB11FIP1, HEY1, ERCC5, LRRTM2, B2M, ACOT8, IGF2, FN1, GBX2, SNX3, SGK1, GAB1, PLD2, SHH, GHRHR, GABRA2, PSMD13, SLC10A5, PPP2R2B, RPL8, RAMP1, GDF5, SLC25A33, PLXNA1, KRTAP10-9, NPM1, ARR3, IL21R, TMEM150A, ERCC3, PITPNM1, P2RY2, WDR77, KLRC4, THBS1, ADPRS, CYP11B1, CUL1, WTAP, SLC6A12, GNAS, RPL9, ATP5IF1, NDE1, NMNAT2, USP12, NLE1, PSEN1, LBX1, NPFFR2, PPP2R5C, GTF2H2, JADE1, PRR5, HELLS, TRIP6, ITPR3, FABP9, BUB1, SLC4A4, SNX9, PIF1, BTBD9, ILK, CHD8, HOXB5, SLC26A7, VAV3, LGALS1, RXRB, BSG, DDX3X, DAG1, NUP93, ICA1, RAET1L, RIPK2, PLXNC1, AKR1C4, ACSS1, TNFSF11, AZU1, IPO5, S100A9, VPS35, RAB14, SLC23A2, ALDH8A1, WNT7A, CCK, ID2, HNF1B, ENPP2, PPP1R12B, DCX, GABRR3, DRD2, NNT, BCL2L11, DYNLL1, TXNDC9, TSC2, GAB2, PJA2, INSIG1, AEN, NAXD, KRTAP2-4, PITPNA, SPTAN1, CD276, UGT2B4, TP53BP1, MYOD1, CARTPT, ZNF92, FUCA1, ATF3, BMPR2, H3C2, CELA1, PFN1, SRXN1, PRP4K, GNB1, MMP19, KANK1, PLA2G1B, CTHRC1, HOXB6, BCAR1, COL4A2, MALT1, CCDC8, KCNE2, RUFY3, ARHGAP32, G6PC1, HPCA, COL1A1, HEXB, POMC, FXN, WEE1, ASH2L, SYT9, RNASE10, C3AR1, COQ2, MTMR3, TNF, KCNN3, TFE3, NECTIN3, ALS2, ANK3, PDPK1, REXO2, SLC11A2, E2F3, MYH6, NOTCH1, NDUFB6, IL1B, BLK, MRPL13, SOX4, IL3, AKR1C3, NCOR1, MED1, FSCN1, ELOVL2, UROD, MAPKAPK2, TIMP1, EGR3, HUWE1, IL15, DNLZ, HBG1, DSP, JMJD6, STAT3, FBXO6, GDF15, COL6A1, LEF1, TSLIG1, MRPS14, ACSM1, CHD2, PTPRB, EZH2, ASXL2, SMAD3, FOXP3, SHARPIN, FAM20C, CORO1A, GNG3, UBTF, PGAP2, MAP2K2, SCGB1A1, SCN1B, CHEK1, ARHGDIB, VNN1, RPL15, NUP85, NOP14, FAU, PRPF40A, FGF10, PPP2CA, GNG5, UBE2K, MPHOSPH10, MASP2, BAD, TAF10, RFWD3, FGF2, DPM1, GPAT4, PEG10, OSBPL7, FOXL2, CNTNAP4, CAV1, SERINC5, DDB1, TMEM70, FEZF1, UCHL5, HLA-G, CLMN, TIGAR, TRIM21, CDC42EP2, GSC, EPHB1, WWC2, KDF1, DNASE1L2, KRT10, PRMT5, CACNA2D2, WLS, IFNA5, COX6A1, SOX8, PAPSS2, CLCN2, FOXO1, NFKB1, PRKACB, GFPT1, LMOD3, LHFPL5, EPO, TAP1, ADRB1, PALM, ANXA5, SRSF2, SLC50A1, ACSL3, MAS1, P2RX1, PIAS4, TUBGCP6, NDUFS6, INO80, LHB, TLR2, CKAP5, BMP2, RASIP1, NDUFA10, EXOC1, SDCBP, DNAJA1, MARCKS, AMHR2, BDH2, KIF23, ARRB1, SEZ6, NACA, PPM1A, RARA, LAMB2, CHRNA10, ABL1, SV2B, AQP6, CALCB, NLRP3, PSMA2, LIG1, HDAC4, TP53, CLDN12, MRPL46, CITED1, ADORA1, STX4, EIF4A3, SERP1, PTPN5, BUB3, DERA, CXCL10, SORD, COL1A2, SYTL1, B3GNT8, MED4, PRDM8, HES1, ZCCHC2, BAX, SZT2, CDK2, ARRB2, P2RX7, H4C8, SMARCA5, CNTF, DNAH17, MCM8, AXL, KCNA4, NDUFB8, RYR2, DLG4, ADAM8, HTT, CREBL2, CYBB, NOTCH4, RAC2, RBM38, EGFL8, BCL9, PIKFYVE, AKAP5, CLN5, HCFC1, PLA2G12A, ATG3, CALM3, SERPINB4, DCTN3, PSMA5, ZFPM1, NUP43, IPCEF1, PRKCG, SSRP1, RND2, CDC25A, UBE2Q1, TLN1, EBI3, P4HA2, CERS2, TFIP11, DMPK, MYLK2, DYNLL2, RPS15A, SOD2, GJC1, ATR, EXO1, NADK, MYBL2, PNPT1, COL2A1, EIF2S1, OR13C5, ST8SIA1, AKR1C2, AVPR2, DDX11, RNF220, PSME1, GNG11, GBP6, F2, ARF6, AIFM1, ZRANB3, DUSP6, PEX5L, SLC27A2, COL3A1, DAB2IP, SNUPN, APOC1, EFR3B, ATP5PF, ATP1A4, MAP6D1, FZD5, VHL, RAC1, TWIST1, FOXF1, SIN3A, CEMIP, WNT4, GHSR, PIK3R3, SLU7, MMP15, KCNQ1, SERPINA1, CNBP, RPH3AL, IRF4, GPC3, HMOX1, FCN1, MON2, LPAR3, BCAN, S100A12, COX7A2L, KRTAP4-2, UBA1, MEF2C, CD74, FCRL5, CHD1L, THNSL2, AKAP1, CALR, MYL4, TSPAN31, C6, DIS3L, TAX1BP3, NPC1, SLC34A3, IRF7, REM2, NOG, IL20, APC2, COL14A1, RAD54L2, ICAM1, RPA2, TAL1, ACADL, PTPRO, HGF, MTRR, LOXL4, PLA2G15, LTF, PLCG2, CCAR2, PSMD7, H4C12, PEX14, ACADSB, RNF34, UCN2, TFG, KIF14, CYP27A1, AZI2, TNKS, RPA1, DENND2A, RAF1, ASS1, PECAM1, SLC17A7, EMD, CD28, MAP1S, ADRA1A, KIAA0753, SLC8B1, DCN, BCL2L14, STXBP3, PLS1, LOXL2, AGO2, UBE2D2, ASNS, HMMR, SRD5A2, ZSCAN5C, TAF1, CAPZA1, PUSL1, CDKN1B, RCSD1, GLS2, SLC24A3, ABCC1, B4GALT4, PACS2, SLC9A9, MAPK11, ISYNA1, CD40, PTBP3, UTP11, PAFAH1B1, CPB2, AP3M1, CPEB1, CEBPB, PEA15, FGR, GART, WWTR1, AURKA, DDHD2, DUSP18, CD24, MYL12B, CTNS, MYOZ1, ADCYAP1, ALDOB, BCL10, RAB11FIP5, PDZD7, SLIT2, STEAP3, RPS9, LRRC4, HDAC3, CYP7B1, CDKN1A, PIK3CB, ATF5, ITGA1, CCN4, TMEM67, TNFSF10, CDK5R2, ERCC6L, MTHFS, PRLH, GATA1, POLR3F, CSRP3, KCTD11, CDO1, APBA2, EYA2, SLCO4A1, RHOA, HCN2, RPL10, SULF2, HOXB8, HAUS4, CTSS, DPP4, SPART, PDCD5, MAP1LC3A, CAMK2B, INHA, ALDH9A1, KRT15, WWOX, SMC5, SLC39A7, ADAMTS16, PSAPL1, CXCR2, ITGA6, NOX3, CLSTN1, TUBB8, VPS29, TSPAN14, PDXK, PRKAG2, HNRNPM, BID, CCDC80, PDGFA, RAP1A, DIXDC1, GSK3A, CTNNB1, ATP6V1C2, RILPL1, EFNA4, PHF1, ARAP3, IGSF9B, FHIT, CYP1A1, AMBP, CLDN5, FLOT1, EFNA5, ADIPOQ, ZEB2, ADCY7, PSMD11, PSMA4, AMIGO1, ESR2, TP63, YWHAH, EEF2, NCOA1, XK, XDH, SSX2, H4C14, EP300, GABRR1, NDUFB2, TNFRSF12A, BTG2, CYP4F12, PIM1, WDR59, GRPEL2, RAB7B, PLAA, CD19, IL16, CDC42, RAD50, RHOD, PKIB, TNFSF4, PSMD8, NR4A1, RNF10, APOBEC3B, CYP26C1, NBL1, EIF5AL1, IFNA21, ANO2, FBF1, MUL1, WASHC2C, MYRIP, ASPN, NNMT, NUDT14, ESPL1, HSPA1L, ATAD1, CNOT12, NCBP2, VEGFD, DRD4, TEX14, RBBP5, PMAIP1, HADHB, ARHGEF19, CEBPA, FAF2, SHC1, ROR2, PHKG2, TAAR1, SFXN5, C4BPA, AGT, PROM2, BMP8A, RELA, SEMA5A, BNIP3L, KCNH6, PRKAA2, DUSP7, TRIM9, THOC6, CATSPER2, GNAL, UAP1, NDRG4, FIS1, SRC, ADPRHL1, PRPS2, CHST11, IFT56, CACNA1S, PTPN3, SIN3B, HLA-DQA1, TERF1, CDK5RAP3, DLX1, PRKCD, PPP2CB, UBXN8, BMP2K, CCL13, FGG, COL6A5, SNAI1, DCTN4, DNAJA3, TBCD, NPPA, PAX1, GRHL2, PRKAB1, PLK3, SEMA5B, KIDINS220, SNAP91, KRT16, PTPN4, PIBF1, DUSP15, CD40LG, SERPINB13, CFB, EPB41, SLC25A22, KRT17, STAT5A, GALNT1, APOA2, H4C1, ZP2, AGGF1, VDR, COX6A2, SLN, USP6NL, ATF4, CYP4F11, MCEE, LDLR, PACSIN1, KRT8, NR5A1, ACVR2A, STAB2, PRG3, BMX, CUL4A, DRD3, H2AC19, NCALD, CLDN7, MRE11, TCF7L2, AP4M1, C2CD4D, LIFR, UCMA, CYP4A11, SDR42E1, MACF1, TTR, PLPPR2, NR1H2, CALM2, PKIA, YAP1, EXOC2, HOXA1, UBR1, WNT2, IRAK3, INPP5K, USP14, ATP5F1A, RPS27L, ETFDH, EPB41L5, ADRA2B, RCAN1, PRKD1, EIF4EBP1, NR3C1, ATF2, IRS4, MMP14, C1QTNF3, PHC3, PDGFRB, RPL13, EYA1, GAP43, PSMB5, MEIS2, SOX11, CDC73, HBA1, EVL, OR56A1, ERCC1, USP47, B4GALT1, DDR1, ATP4A, TANK, TGFBR2, NUP107, IRF1, DAPL1, DNASE2, GMPPA, ALKBH5, RAPGEF3, GOPC, NPY, MYH10, MINK1, POLE, GATA2, METAP1, UBE4B, NTHL1, GSN, EREG, CDC20, IFNA4, KITLG, RC3H1, PHACTR2, PTEN, PLCB1, PRICKLE3, PICALM, LIN7A, TSPY3, RAD9A, TRPV4, MEN1, CRB2, SLC16A5, MTOR, CRYGB, GTF2E1, WNK1, HBE1, CDIPT, RIPK3, DMBT1, SALL1, PIK3CA, ULBP2, NEUROD1, XPA, SLC44A3, FSHR, SLC8A1, NOTCH3, TOMM5, FOS, PTCH1, IGF1R, UCKL1, FASN, SLC30A10, SYS1, TRAF2, COMMD6, PTTG1, SEMA3C, STING1, TNFRSF11A, RAB5A, MKS1, BPI, PTN, ADORA2B, MAVS, CDH17, BACE1, BCAT2, ANGPTL8, AQP3, NEU2, NEU3, NPHP1, TTYH3, PLA2G4D, HELT, FMNL1, PLA2R1, MSH2, ADM, SMPD2, ATP6AP2, NME5, SFRP2, GALNT8, NCK2, CBX4, NUAK1, ARCN1, DUOXA2, ATP6V0D1, MTMR4, CLEC4M, NFYC, GAL3ST4, XPO1, AKR1B1, IL1RN, RAN, SSTR2, ERCC6, SH3D19, SYNGAP1, ACR, FOXN4, MVD, AMOTL2, SMPD1, PAK3, TSHR, TSPAN6, PLD6, NEK1, ADAR, DPEP1, CPTP, HCRTR2, CCL17, GALK1, RPS27A, HNRNPK, NCKAP1L, UBL4B, SLC5A2, POLB, SCN10A, CPLANE1, CPSF3, CNOT2, H3C8, CXXC1, DYDC2, MMP11, TMEM129, TNFAIP3, F7, NRXN1, ARG1, ATP6V1D, RPL38, TRIM15, HSPA9, ELOVL4, TKT, EIF4E, ADCY4, OR5P3, G3BP2, CDK5RAP2, PFKFB2, SLC6A11, KIAA0319, SFRP1, ACAA1, SEC24A, SETDB2, C15orf62, PENK, PTPN1, PGAP3, HSP90AA1, TEK, KIF13A, RBP4, AQP11, GRIA1, RAB3B, PPP2R1A, HCN1, KAT7, PLA2G2D, EEA1, GNMT, SLC22A1, STX3, PPARG, NOC2L, H1-0, CD244, ANKRD17, GNS, OR8B3, FOXC1, IRS1, RGN, TBC1D23, PLEKHB2, ACOT12, PLXNB1, TATDN2, ANAPC11, FRS2, ACTN3, PARD6A, DUSP1, TRIB3, CD27, VCL, BMP10, RAB27B, MAPK1, PPP1R9A, TOP2A, HDAC9, RP2, RAB43, CDCA5, NAIP, COX4I2, ARID1A, ADORA2A, SFTPB, TXNDC11, LEPR, KLHL31, SUFU, KCNK7, UCP2, BRCA1, ESRRB, TAF5L, ADRB2, HNRNPD, THY1, TNC, ELF5, GIMAP5, HM13, GORASP1, ARHGAP29, RAB11B, MYG1, PSMC3, FGFR1, HSPA1A, ATXN7, OR1D2, RPS17, TMEM165, ELF4, NF2, HRG, IL23A, SBDS, ATP5F1C, PGLS, SEMA3D, SLC1A3, HLA-DQA2, OPRM1, ZFP36L1, NME1, SPC25, GABRA3, UBR2, AHI1, NSL1, CD47, CHMP2B, ARHGEF2, MYO18A, LPL, TTBK2, ROCK1, FGF17, ANO1, FBH1, REEP3, FGF4, PIK3CD, KAT2B, SMO, FOLR3, ATP1A2, TNFRSF19, PSMC5, SLC35A1, SAP30, SSNA1, BBC3, LAMA5, PGAM1, CX3CL1, HBA2, RPL3L, PATZ1, PICK1, SLC9A2, BRAF, WWC3, TPI1, ATP5PB, H3C1, HHEX, DENND4C, CYFIP1, RET, CYP1B1, ABCA12, PTK7, CAPRIN2, COX7B, COX10, SMC2, PIP, TTK, OR8A1, OR1N1, SPRY2, SEMA6A, ITGAL, ADGRG1, FGF8, CD2, ESRP1, AMOT, POLD4, PLEKHA1, TEKT2, CHD4, UGT1A8, NAA60, APCS, GNG4, ATP6AP1, VPS9D1, RFX6, HEY2, ITGB5, HMGB1, PIK3R4, SLCO1A2
Column: pone.0200003.s006.txt--Unnamed_69

Paper: PMC6049916 (part 21 of 145)
